Paper: PMC9632973
Source: Rummagene, which extracts columns of genes from supplementary tables. Genes are given as human symbols even where the study used another organism, and not in the table's order.

Column: Table2.xlsx-riskDiff-gene
Genes (796): FGFR3, HLA-DRB1, ICOS, EIF4E3, IGLL5, EFEMP1, IL2RA, IGL, IL7R, INPP5D, CLEC2B, LMO2, SIGLEC14, SLC9A7, CD5, CXCL10, CRABP2, ALOX5AP, GJB5, SMOC2, IFNG, SLC7A4, LILRB5, GPR171, CD14, STAT1, IL32, PLEK, EAF2, RNASE6, HLA-DQB1, SPRR1A, TTYH3, DIPK1C, TNFRSF25, B2M, CASP14, CD84, CSF2RA, CYTIP, PLA2G2A, NR1H3, PSTPIP2, CD38, CYBB, SUSD3, SPI1, MS4A7, IGFBP3, FGL2, RGS5, NKG7, PIK3CG, C1QB, APBB1IP, ITK, IL34, FGD3, CH25H, TOX, ABCA6, C19orf38, UBASH3A, LGALS9, CD8A, NLRC3, ITIH5, KLHL6, LIFR, SLC15A3, HLA-DRB5, PLXDC2, C5AR1, SPRR2D, CAPS, FDCSP, COXFA4L3, IL21R, FCER2, CXCL11, DHH, RASGRP1, CHST1, STAC3, SERPINI1, ICAM2, SFRP1, LCP1, KCNN4, SIGLEC1, INHBA, IGFLR1, IFI44L, BASP1, ARHGAP30, TPBGL, IGSF6, TNFRSF17, ALOX12B, REM1, CLEC10A, VCAM1, LCK, TRIM29, RHOV, PSTPIP1, F13A1, TUBB4A, CD69, PSMB10, KLF5, HAPLN1, NMRK2, CCDC69, CCL4L2, SLAMF9, CPNE5, LY86, ARHGEF3, ADAM8, C1QA, OASL, SIGLEC10, SERPINA1, GLIPR1, LAPTM5, CMPK2, RNF128, APOL3, KRT16, C3, SQOR, TMEM176B, BIRC3, IFIH1, CCL2, LAG3, C1orf162, GGTA1, CD6, MMP9, ADA2, KIT, PLA2G7, CHI3L1, MS4A6A, STRA6, SLFN11, DPYD, BTN3A1, CCND2, CD40, GNLY, NFAM1, MAP4K1, MCUB, ISM1, CD27, PRDM1, CCL13, HAPLN3, GFI1, ABI3, CASP10, PIK3R5, EMB, MFNG, PARP9, DMKN, CHIT1, FYB1, CORO1A, SIRPG, SEMA4A, CD28, HLA-DQA2, DOK2, LAMP3, LOXL3, PLA2G2D, TYRP1, CD5L, SELENOP, DSG1, P2RY13, BIN2, TYROBP, SULT2B1, CSPG5, CD300C, CIITA, MNDA, NPTX2, FGD2, LAIR1, HSH2D, SERPINB5, CXCL9, SH2D2A, CFH, DOCK11, PYHIN1, GBP5, PTPN22, SPRR2A, PARP12, A2M, SEPTIN6, MEOX2, HLA-DPB1, HK3, OTULINL, NECTIN1, FIBIN, SIGLEC7, GMPR, SASH3, C1QC, MEOX1, CD163, LOC102724971, CHST15, PPP1R16B, PRKCQ, XAF1, GCNT1, FASLG, A2ML1, AARD, GLRX, LTB, TNFRSF1B, TRANK1, GPX2, MPZ, CCR1, DNASE1L3, EFNA3, ACSL5, GP1BA, APOBR, STX11, SYTL3, SNED1, GIMAP6, ALDH3B2, CDH11, HLA-F, ITM2A, RNASE2, HLA-C, FCGR3A, AGAP2, EPYC, NECTIN4, CPXM2, CD52, ABI3BP, ART3, ALOX5, TASL, PIK3AP1, PLN, UBD, TNFAIP8, CCR5, NPPC, HCST, DCSTAMP, FAM107A, RARRES1, LIF, GBP3, LYVE1, BMP6, TRAF1, PTGER4, G0S2, GIMAP7, DSG3, MARCO, TMEM37, TCL1A, ITGAM, CYTH4, TNFAIP2, CCR2, HLA-DOA, TNFRSF13C, STAP1, TAGAP, CLU, CD37, ICAM3, TMC8, LY6G6C, IVL, LPAR1, AIF1, AXL, SLC40A1, CARMIL2, IL10RA, C3AR1, CD79A, VPREB3, ADORA1, GPR65, GNGT2, FPR3, THBS1, TLR4, SEMA3B, PCSK2, CEACAM21, CCN1, WARS1, TIGIT, SEL1L3, S100A7, ITGAL, CD1C, GPR84, AOAH, NGFR, IL2RB, TRIM69, ARHGAP45, NINJ2, HLA-DPA1, SMCO4, FGF1, SPN, CD86, VSIR, IRF1, ADAM11, COLEC12, CCDC88B, LGALS2, HFE, SPRR2E, SEMA4D, KPRP, HCK, FNDC10, CXCR4, FBP1, GPR174, SPOCK2, LILRB4, FCGR1A, TNFSF10, TNFRSF4, LILRA5, CD7, PCSK1, ZBED2, HLA-DQB2, OLFML3, CLEC2D, ANKRD22, IL1B, FGFBP1, SLAMF6, DAPP1, CYRIA, MILR1, APOL6, TSPAN10, CEMIP, PLXDC1, MYO7A, C1S, COL10A1, CD180, SOCS1, HLA-DRA, DERL3, KRT75, IKZF1, CCL5, ITGB2, ADAP2, SLC1A3, PDCD1, GIMAP1, RASSF4, SERPINB3, PTK6, AKNA, TNFSF13B, FAM20A, HLA-DMA, ITGA1, SELP, HES2, KLK11, SULF1, LCP2, CSF3R, GZMK, SKAP1, CD300A, OGN, CD96, CD209, NCCRP1, TDO2, TPPP, NCF1, RTN4R, ITGA10, TNFRSF11B, ALDH1A3, PODNL1, NCF2, P2RY6, GPR34, PTPRE, STK17B, PTPRC, IL4I1, MPEG1, TMEM176A, AQP5, PCED1B, SELL, LST1, SPIB, CALML3, KRTAP19-1, NECAB2, CST7, DENND1C, ITGB8, FREM2, RHOH, TINCR, CNTFR, DEF6, SLA2, DCN, PTPN7, CARD11, MLC1, MARCHF1, HCLS1, KLK13, TBX21, SERPING1, HPDL, PLAAT4, C1QL4, GZMH, SH2D1A, APOL4, PTX3, POU2F2, SOD2, RHCG, KIAA0040, PIM2, IDO1, CD79B, CCL3L1, JSRP1, PAX5, CD2, VSIG4, CD247, CD19, FPR1, JAK2, ETV7, S1PR1, CCL20, IRF8, SRGN, GZMB, EPS8L1, CXCL12, CCN2, LYN, IP6K3, SLCO2B1, WDFY4, LILRB2, S1PR4, BCAN, ADAMDEC1, EBI3, RELN, CD4, PTAFR, POU2AF1, VNN2, TNFSF4, FCER1G, SNCB, TMSB4X, VIT, APOBEC3H, SYNM, GMFG, TREM1, BANK1, CLEC4E, CGAS, DSE, CHRM1, HGF, CD8B, CLIC2, APCDD1L, CXCL13, MSR1, FLG2, LCE2A, CD1D, SCIMP, VMO1, STAR, VAV1, IL27RA, PAEP, CTSW, PRG4, TMEM273, SAMHD1, C16orf54, ANXA2R, TMEM150B, RASGRP2, CXCR6, GIMAP4, LILRB1, BTK, IFITM1, FCGR2C, FILIP1L, FGR, CD3D, BTG2, RNASET2, ARHGAP9, LRRC25, GBP1, IL18, HLA-E, MAL2, NLRP1, ATP2A3, PLCG2, FCRL3, SCRG1, LYZ, TLR7, CNFN, RBP5, SAMSN1, CCL21, SIGLEC9, CR2, SCARA5, EVI2B, APOBEC3D, GAP43, DRAM1, MS4A4A, SLC9A9, RDH12, NCOR2, COL22A1, UCP2, KRT6C, ZNF703, PDCD1LG2, LAX1, FOXF2, SLAMF7, HSD11B1, FOLR2, ARHGAP25, CSF2RB, OSCAR, EVI2A, C1R, TMIGD3, GAL, CMKLR1, PLA2G5, AQP1, MEDAG, SEPTIN1, TMT1B, PARVG, AMPD3, CCL19, KLRB1, APOL1, XCL2, EVPL, OR2I1, TIPE2, CRNN, LRRK2, GBP2, P3H2, CFI, CADM3, PSMB9, SNX20, TLR8, BLNK, RASSF5, CES1, GCH1, CETP, LY6D, PRKCB, RHOU, FAM107B, ANO4, TOX2, ADAMTS9, KRT17, TNFRSF18, CCDC88C, ISLR, SIT1, TESC, PTPN6, HLA-DOB, CD300LF, FMNL1, CYP1B1, OCA2, LHB, SNX22, OLR1, PRF1, BATF2, CD3G, RTN1, SLC7A7, ARHGEF6, SECTM1, BTN3A3, MS4A1, LOXL4, VAMP5, PRSS8, SLAMF8, LAP3, ACAP1, HVCN1, DDO, ERAP2, VOPP1, CDH3, COL8A1, CCL3, IL12RB1, CD48, AIM2, UBA7, KLK5, PDPN, TBC1D10C, JCHAIN, UBE2L6, LSP1, WAS, ZAP70, C2, SLA, SERPINB7, DPT, CD3E, GZMA, DOK3, KRT14, CCL4, TENT5C, EPSTI1, PTK2B, SOX15, GPR132, RNF39, FLG, TC2N, KRTDAP, CD274, RCSD1, SAMD9L, LAT2, HLA-DMB, KRT6A, KLK8, NMI, MRC1, CD74, IL15RA, SELPLG, HLA-DQA1, MZB1, TRAF3IP3, C7, CLEC7A, AOX1, TRIM22, NCKAP1L, SLC2A5, CXCR3, ITGB7, GBP4, ST8SIA4, ARHGDIB, DENND2D, PSD4, PILRA, VAT1L, EDN3, JAK3, KIF1A, DOCK8, CALML5, PKP3, IKZF3, FNDC1, FCN1, MAN1A1, CLEC4A, GNAL, LGI3, CD22, HLA-B, SLC38A8, CTSS, MYO1G, OSM, HAVCR2, DOCK2, CD72, PLCL2, SPRR1B, ESRP1, SFRP4, CSF1R, CCL8, PTN, TNFRSF9, PKP1, GPR183, SP140, NLRC5, IL2RG, TLR2, TGM2, FGF2, NCF4, P2RY8, RSAD2, CTLA4, CALHM6, MYO1F, GIMAP8, FOXP3, CTSV, FLVCR2, P2RY10, JAML, IRAG2, TAP1, LRP2, GFRA1, CD53, APOBEC3G, IL18BP, RAC2, GIMAP2, PECAM1, ELMO1, PARP14, IL6, SLAMF1, CCR7, BCL11B, RASAL3, PRR5L, MLKL, FLI1, FCGR2A, RAPGEFL1, DENND3
